Paper: PMC6626135
Gene lists read by software from the paper's tables and supplementary files (Rummagene). Names were converted to human gene symbols, whatever the organism studied; row order is not kept.

Column: 41598_2019_46183_MOESM1_ESM.docx-1-Gene_names
Caption: increased (P < 0.05) on days 40 and 120 in the HELP group (Fig. **S1**)  Supplementary Data
Genes (6): SLC2A1, RPS6KB1, GAPDH, SLC2A3, RORC, FOXO1
